Paper: PMC6834124
Gene lists read by software from the paper's tables and supplementary files (Rummagene). Names were converted to human gene symbols, whatever the organism studied; row order is not kept.

Column: ijms-20-05190.nxml--Gene_ID
Caption: of the promoters of the prioritized microRNA target genes (7 genes) is shown in **Table 2**  Result of the CpG island assessed by sequence manipulator suiteAPCKRASTCF7L2EGFRIGF1RCASP8GNAS
Genes (7): APC, CASP8, EGFR, GNAS, IGF1R, KRAS, TCF7L2
